Gene lists read by software from the paper's tables and supplementary files (Rummagene). Names were converted to human gene symbols, whatever the organism studied; row order is not kept.

Genes (9): FLT3 TP53 IDH1 RB1 EZH2 KRAS PTEN PIK3CA BRAF
Column: 41591_2026_4494_MOESM4_ESM.xlsx-Supplementary_Table_6-Gene

Paper: PMC13577921
